Paper: PMC5054341 (part 4 of 4)
Gene lists read by software from the paper's tables and supplementary files (Rummagene). Names were converted to human gene symbols, whatever the organism studied; row order is not kept.

Column: 10.1074_M116.060368_mcp.M116.060368-1.xlsx-uniprot_info-FBLN5
Caption: Supplemental Data
Genes (2298): A1BG, A2M, AARS1, ABCB6, ABCB7, ABCC1, ABCC4, ABCE1, ABCF1, ABHD11, ABHD14B, ABHD16A, ABHD17B, ABI1, ABLIM3, ABRACL, ACAA1, ACAA2, ACACA, ACAD8, ACAD9, ACADM, ACADS, ACADSB, ACADVL, ACAP2, ACAT1, ACAT2, ACBD3, ACLY, ACO1, ACO2, ACOT1, ACOT13, ACOT7, ACOT8, ACOT9, ACOX1, ACP1, ACSBG1, ACSF3, ACSL1, ACSL4, ACSL5, ACSS1, ACSS2, ACTB, ACTC1, ACTG1, ACTN1, ACTN2, ACTN4, ACTR10, ACTR1A, ACTR2, ACTR3, ACVR1, ACYP1, ADAM10, ADAMDEC1, ADCY6, ADD1, ADD3, ADH5, ADPRH, ADRA2A, ADRM1, ADSL, ADSS2, AFAP1, AFG3L2, AFM, AGAP2, AGK, AGL, AGO2, AGPAT1, AGPS, AGT, AHCY, AHCYL1, AHCYL2, AHSA1, AHSG, AIF1, AIFM1, AIMP1, AIP, AK1, AK2, AK3, AKAP19, AKR1A1, AKR1B1, AKR7A2, AKT1, AKT2, ALAD, ALB, ALDH16A1, ALDH18A1, ALDH4A1, ALDH5A1, ALDH6A1, ALDH9A1, ALDOA, ALDOC, ALG5, ALOX12, AMBP, AMPD2, ANGPT1, ANK1, ANKFY1, ANKMY2, ANKRD28, ANKS1A, ANO10, ANO6, ANXA1, ANXA11, ANXA2, ANXA3, ANXA4, ANXA5, ANXA6, ANXA7, AP1B1, AP1G1, AP1G2, AP1M1, AP1S1, AP1S2, AP2A1, AP2A2, AP2B1, AP2M1, AP3B1, AP3D1, AP3M1, AP3S1, AP4E1, APCS, APEH, APLP2, APMAP, APOA1, APOA2, APOA4, APOB, APOBR, APOC1, APOC2, APOC3, APOD, APOE, APOH, APOL1, APOM, APOOL, APP, APPL1, APPL2, APRT, AQP1, ARAF, ARAP1, ARCN1, ARF3, ARF4, ARF5, ARF6, ARFGAP1, ARFGAP2, ARFGEF1, ARFGEF2, ARFIP1, ARHGAP1, ARHGAP10, ARHGAP15, ARHGAP17, ARHGAP18, ARHGAP25, ARHGAP4, ARHGAP45, ARHGAP6, ARHGDIA, ARHGDIB, ARHGEF1, ARHGEF12, ARHGEF2, ARHGEF7, ARL1, ARL15, ARL2, ARL3, ARL6IP5, ARL8A, ARL8B, ARMC6, ARMC8, ARMCX3, ARPC1A, ARPC1B, ARPC2, ARPC3, ARPC4, ARPC5, ARPC5L, ARRB1, ARSA, ASAH1, ASAP1, ASAP2, ASL, ASMTL, ASPH, ASPSCR1, ASRGL1, ATAD3A, ATE1, ATG3, ATG4C, ATIC, ATL1, ATL3, ATP11B, ATP13A1, ATP1A1, ATP1B3, ATP2A2, ATP2A3, ATP2C1, ATP5F1A, ATP5F1B, ATP5F1C, ATP5F1D, ATP5IF1, ATP5ME, ATP5MF, ATP5MG, ATP5MK, ATP5PB, ATP5PD, ATP5PF, ATP5PO, ATP6AP1, ATP6V0A1, ATP6V0D1, ATP6V1A, ATP6V1B2, ATP6V1C1, ATP6V1D, ATP6V1E1, ATP6V1F, ATP6V1G1, ATP6V1H, ATP8A1, ATP9B, ATXN10, AZGP1, AZU1, B2M, BAG2, BAG5, BAG6, BANF1, BANK1, BASP1, BAX, BCAP29, BCAP31, BCL2L1, BCR, BDNF, BET1, BET1L, BICD2, BID, BIN2, BLMH, BLOC1S1, BLVRA, BLVRB, BPNT1, BRI3BP, BRK1, BROX, BSDC1, BSG, BTK, BTN3A1, BZW1, BZW2, C11orf68, C19orf33, C1QB, C1QBP, C1QC, C1S, C1orf116, C1orf198, C2CD2L, C2CD5, C3, C4A, C4BPA, C5, C6, C7, C8A, C8B, C8G, C9, CA1, CA13, CA2, CAB39, CACYBP, CAD, CALCOCO1, CALD1, CALHM5, CALR, CALU, CAMK1, CAMK2D, CAMK2G, CAND1, CANT1, CANX, CAP1, CAPN1, CAPN2, CAPNS1, CAPZA1, CAPZA2, CAPZB, CARMIL1, CARS1, CARS2, CASP3, CASP6, CASS4, CAST, CAT, CAVIN2, CBL, CBR1, CC2D1A, CCDC22, CCDC43, CCDC47, CCDC6, CCDC91, CCDC9B, CCL5, CCN2, CCNDBP1, CCNY, CCS, CCT2, CCT3, CCT4, CCT5, CCT6A, CCT7, CCT8, CD109, CD151, CD226, CD2AP, CD36, CD40, CD40LG, CD46, CD47, CD55, CD59, CD5L, CD63, CD82, CD84, CD9, CDC37, CDC42, CDC42BPB, CDC50A, CDK5, CDK5RAP3, CDS2, CDV3, CELF2, CEP131, CEP170, CES1, CFB, CFH, CFHR2, CFI, CFL1, CHCHD3, CHID1, CHMP1A, CHMP1B, CHMP2A, CHMP3, CHMP4A, CHMP4B, CHMP5, CHMP6, CHORDC1, CHP1, CIAPIN1, CIRBP, CISD1, CISD2, CKAP5, CKM, CLASP1, CLASP2, CLCC1, CLCN3, CLCN7, CLDN3, CLDN5, CLEC11A, CLEC1B, CLIC1, CLIC4, CLINT1, CLIP1, CLIP2, CLPP, CLTA, CLTB, CLTC, CLU, CMIP, CMPK1, CMTM5, CMTM6, CNDP2, CNN2, CNP, CNPY2, CNPY3, CNST, COA3, COASY, COG1, COG2, COG4, COG6, COMT, COPA, COPB1, COPB2, COPE, COPG1, COPG2, COPS2, COPS3, COPS4, COPS5, COPS6, COPS7A, COPS7B, COPS8, COPZ1, CORO1A, CORO1B, CORO1C, CORO7, COTL1, COX4I1, COX5A, COX5B, COX6B1, COX6C, COX7A2, COX7A2L, COXFA4, CP, CPNE1, CPNE2, CPNE3, CPOX, CPPED1, CPT1A, CPT2, CRACD, CRAT, CRBN, CRELD1, CRK, CRKL, CRLF3, CRTAP, CRYL1, CRYZ, CS, CSDE1, CSE1L, CSK, CSNK2A2, CSNK2B, CSRP1, CST3, CSTB, CTBP1, CTDSPL, CTNNA1, CTNNB1, CTNND1, CTPS1, CTPS2, CTSA, CTSC, CTSD, CTSG, CTSW, CTTN, CUL2, CUL3, CUL5, CUTA, CUX1, CYB5B, CYB5R1, CYB5R3, CYC1, CYCS, CYFIP1, CYP20A1, CYRIB, CYTH2, CZIB, DAAM1, DAB2, DAD1, DAG1, DAPP1, DARS1, DARS2, DAZAP1, DBI, DBN1, DBNL, DBT, DCD, DCTD, DCTN1, DCTN2, DCTN3, DCTN4, DCTN5, DCUN1D1, DCXR, DDAH2, DDB1, DDI2, DDOST, DDRGK1, DDT, DDX1, DDX19B, DDX3X, DDX6, DECR1, DENND2C, DENND3, DENR, DERA, DGKA, DGKG, DGLUCY, DHRS4, DHRS7, DHRS7B, DHX29, DIABLO, DIAPH1, DIPK2A, DLAT, DLD, DLGAP4, DLST, DMAC2L, DMTN, DNAJA1, DNAJA2, DNAJB1, DNAJB11, DNAJB2, DNAJB6, DNAJC13, DNAJC16, DNAJC3, DNAJC9, DNM1, DNM1L, DNM2, DNM3, DNPEP, DOCK10, DOCK11, DOCK5, DOCK8, DOK1, DOK2, DOK3, DPM1, DPM3, DPP3, DPP7, DPYD, DPYSL2, DSTN, DTD1, DTYMK, DUSP23, DUSP3, DUT, DYNC1H1, DYNC1LI1, DYNLL1, DYNLL2, DYNLRB1, ECE1, ECH1, ECHDC1, ECHS1, ECI1, ECI2, ECM1, ECPAS, EEA1, EEF1A1, EEF1B2, EEF1D, EEF1E1, EEF1G, EEF2, EFEMP1, EFNB1, EFR3A, EGF, EHBP1L1, EHD1, EHD3, EHD4, EHHADH, EIF2AK2, EIF2B1, EIF2B5, EIF2S1, EIF2S2, EIF2S3, EIF3A, EIF3B, EIF3C, EIF3D, EIF3E, EIF3F, EIF3G, EIF3H, EIF3I, EIF3J, EIF3K, EIF3L, EIF3M, EIF4A1, EIF4A2, EIF4B, EIF4E, EIF4G1, EIF4G2, EIF4G3, EIF4H, EIF5, EIF5A, EIF5B, EIF6, ELAVL1, ELMO1, ELOB, ELOC, EMC1, EMC2, EMC8, EMD, EMILIN1, EML2, EML3, EML4, ENDOD1, ENO1, ENO2, ENO3, ENOPH1, ENOSF1, ENPP4, ENSA, EPB41, EPB41L3, EPHX1, EPHX2, EPN1, EPRS1, EPS15, EPS15L1, ERAP1, ERBIN, ERC1, ERLIN1, ERLIN2, ERMP1, ERO1B, ERP29, ERP44, ESAM, ESD, ESYT1, ESYT2, ETF1, ETFA, ETFB, ETHE1, EXOC1, EXOC2, EXOC3, EXOC3L2, EXOC3L4, EXOC4, EXOC5, EXOC6B, EXOC7, EXOC8, EZR, F11R, F13A1, F13B, F2, F2RL3, F5, FABP5, FADD, FAF1, FAF2, FAH, FAHD2A, FAM107B, FAM114A2, FAM120A, FAM177A1, FAM234A, FAM3C, FAM89B, FAM91A1, FARSA, FARSB, FASN, FBXO7, FCER1G, FCGR2A, FCN1, FDPS, FER, FERMT2, FERMT3, FES, FETUB, FGA, FGB, FGD3, FGD4, FGFR1OP2, FGG, FH, FHIP2A, FHL1, FHL2, FHL3, FHOD1, FIBP, FIS1, FKBP15, FKBP1A, FKBP2, FKBP3, FKBP5, FKBP8, FLII, FLNA, FLOT1, FLOT2, FN1, FN3K, FN3KRP, FNBP1L, FRMD4B, FRYL, FSTL1, FTH1, FUT8, FYB1, FYCO1, FYN, G3BP1, G6PD, GABARAPL2, GAK, GALK1, GALK2, GALT, GANAB, GAPDH, GAPVD1, GART, GAS2L1, GATD1, GATD3, GATM, GBE1, GBF1, GC, GCC2, GCDH, GCLM, GCN1, GDI1, GDI2, GET3, GFPT1, GFUS, GGA1, GGA3, GGCT, GGH, GGPS1, GHDC, GIPC1, GIPC3, GIT1, GIT2, GK, GLB1, GLG1, GLIPR2, GLO1, GLOD4, GLRX3, GLRX5, GLS, GLTP, GLUD1, GMFB, GMFG, GMIP, GMPPA, GMPPB, GMPR, GMPR2, GMPS, GNA13, GNAI2, GNAI3, GNAQ, GNAS, GNAZ, GNB1, GNB2, GNB4, GNB5, GNG10, GNG11, GNG5, GOLGA2, GOLGA3, GOLGB1, GOLIM4, GOLPH3, GORASP2, GOT1, GOT2, GP1BA, GP1BB, GP5, GP6, GP9, GPD1L, GPD2, GPHRB, GPI, GPLD1, GPS1, GPSM3, GPX1, GPX4, GRAP2, GRB2, GRHPR, GRIPAP1, GRK2, GRK6, GRPEL1, GSDMD, GSK3A, GSK3B, GSN, GSPT1, GSR, GSS, GSTK1, GSTM3, GSTM5, GSTO1, GSTP1, GTPBP1, GTPBP2, GUCY1A1, GUCY1B1, GULP1, GUSB, GYG1, GYS1, H1-3, H2AC12, H2BC12, HACD3, HACD4, HACL2, HADH, HADHA, HADHB, HAGH, HARS1, HBB, HBD, HBS1L, HCLS1, HDAC6, HDGF, HDHD2, HDLBP, HEBP2, HECTD3, HECTD4, HERC4, HEXA, HEXB, HEXIM2, HGD, HGS, HIBADH, HIBCH, HINT1, HINT2, HINT3, HK1, HLA-A, HLA-B, HLA-E, HM13, HMGCL, HNRNPA2B1, HNRNPC, HNRNPF, HNRNPH1, HNRNPK, HOOK3, HP, HPCAL1, HPRT1, HPS1, HPSE, HPX, HRG, HS1BP3, HSD17B10, HSD17B11, HSD17B12, HSD17B4, HSP90AA1, HSP90AB1, HSP90B1, HSPA1A, HSPA1B, HSPA4, HSPA5, HSPA8, HSPA9, HSPB1, HSPD1, HSPE1, HSPH1, HTRA2, HTT, HUWE1, HYCC1, HYI, HYOU1, IARS1, IARS2, ICAM2, IDH1, IDH2, IDH3A, IER3IP1, IFI35, IFT27, IGBP1, IGF2BP2, IGFALS, IGLL5, IKBKB, IKBKG, IL18, ILK, IMMT, IMPA1, IMPDH2, INF2, INPP4B, INPP5A, INPP5B, INPP5D, INPPL1, IPO5, IPO7, IPO9, IQGAP2, IRAG1, IRAG2, IRAK4, IRGQ, ISOC1, ISOC2, IST1, ITGA2, ITGA2B, ITGA5, ITGA6, ITGAV, ITGB1, ITGB3, ITGB5, ITIH1, ITIH2, ITIH4, ITPA, ITPKB, ITPR1, ITPR2, ITPRID2, ITSN2, IVD, JAGN1, JAK2, JAK3, JAM3, JCHAIN, KALRN, KANK2, KARS1, KAZN, KCNA3, KGD4, KIAA0513, KIF13B, KIF2A, KIF5B, KLC1, KLKB1, KNG1, KPNA1, KPNA3, KPNA4, KPNA6, KPNB1, KRAS, KRT1, KRT10, KRT14, KRT16, KRT17, KRT2, KRT5, KRT6A, KRT9, KSR1, KTN1, KYAT3, L2HGDH, L3HYPDH, LACTB, LACTB2, LAMA4, LAMA5, LAMB1, LAMC1, LAMP1, LAMTOR1, LAMTOR2, LAMTOR3, LANCL2, LANCL3, LAP3, LARS1, LARS2, LASP1, LAT, LBP, LCP1, LCP2, LDHA, LDHB, LDLRAP1, LETM1, LGALS1, LGALS12, LGALS3BP, LGALS8, LGALSL, LHFPL2, LIMA1, LIMD1, LIMS1, LMAN1, LMAN2, LMNA, LNPEP, LONP1, LOXL3, LPCAT3, LPP, LRBA, LRCH1, LRG1, LRPPRC, LRRC32, LRRC40, LRRC47, LRRC57, LRRC59, LRRC8D, LRRFIP1, LRRFIP2, LSM1, LSM3, LSS, LTA4H, LTBP1, LTF, LXN, LY6G6F, LYN, LYPLA1, LYPLA2, LYPLAL1, LYZ, LZIC, M6PR, MACF1, MADD, MAGED2, MAGT1, MAN1A1, MAN2A1, MAN2A2, MANF, MAOB, MAP1A, MAP1S, MAP2K1, MAP2K2, MAP2K3, MAP2K4, MAP3K5, MAP4, MAP4K2, MAP4K5, MAPK1, MAPK14, MAPK3, MAPKAPK2, MAPKAPK3, MAPRE1, MAPRE2, MAT2A, MAT2B, MAVS, MBLAC2, MBNL1, MBP, MCCC2, MCU, MDH1, MDH2, ME1, ME2, MEAK7, MESD, METAP1, METAP2, MFF, MFN2, MFSD6, MGAT1, MGLL, MIA3, MICAL1, MIEN1, MIF, MINDY1, MLC1, MLEC, MLYCD, MMRN1, MMUT, MOB1B, MOB2, MOB3C, MOB4, MOGS, MON2, MPI, MPL, MPO, MPP1, MPRIP, MPST, MRI1, MRPL12, MRPL24, MSN, MSRA, MT-CO2, MTAP, MTCH1, MTCH2, MTDH, MTHFD1, MTHFR, MTHFS, MTM1, MTMR12, MTMR14, MTOR, MTPN, MTSS1, MTURN, MVD, MVP, MYADM, MYCBP, MYCBP2, MYCT1, MYD88, MYDGF, MYH1, MYH10, MYH2, MYH4, MYH9, MYL11, MYL12A, MYL6, MYL9, MYLK, MYO18A, MYO1C, MYO5A, MYO9B, NAA15, NACA, NADSYN1, NAE1, NAGA, NAGK, NAMPT, NANS, NAP1L1, NAP1L4, NAPA, NAPG, NAPRT, NARS1, NAXE, NBAS, NBEAL2, NCK1, NCK2, NCKAP1, NCKAP1L, NCKIPSD, NCLN, NCOA7, NCSTN, NDUFA10, NDUFA12, NDUFA13, NDUFA2, NDUFA5, NDUFA8, NDUFA9, NDUFAB1, NDUFB10, NDUFB11, NDUFB4, NDUFB6, NDUFB8, NDUFB9, NDUFC2, NDUFS1, NDUFS2, NDUFS3, NDUFS4, NDUFS5, NDUFS7, NDUFV1, NDUFV2, NECAP2, NECTIN2, NEDD4L, NEDD8, NEK7, NEK9, NENF, NEXN, NFATC1, NFKB1, NFU1, NHERF1, NHLRC2, NIBAN1, NID1, NID2, NIF3L1, NIPSNAP2, NIPSNAP3A, NIT1, NIT2, NLRX1, NME1, NME2, NMNAT3, NMT1, NNT, NOMO3, NPEPPS, NPLOC4, NRAS, NRBP1, NRDC, NRGN, NSF, NSFL1C, NT5C, NT5C3A, NUCB1, NUCB2, NUDC, NUDT2, NUDT3, NUDT5, NUMB, NUTF2, OCIAD1, OGA, OGDH, OLA1, OPA1, OPHN1, OPLAH, OPTN, ORAI1, ORM1, ORM2, OSBP, OSBPL3, OSBPL8, OSTF1, OTUB1, OTUD6B, OTULIN, OXCT1, OXR1, OXSR1, P2RX1, P3H1, P4HB, PA2G4, PABPC1, PACS1, PACSIN2, PAFAH1B1, PAFAH1B2, PAFAH1B3, PAICS, PAIP1, PAK2, PANX1, PARD3, PARK7, PARVB, PAWR, PBDC1, PCBP1, PCBP2, PCCA, PCCB, PCK2, PCMT1, PCNP, PCSK6, PCTP, PCYOX1L, PCYT2, PDAP1, PDCD10, PDCD5, PDCD6, PDCD6IP, PDE3A, PDE5A, PDGFA, PDGFD, PDHA1, PDHB, PDHX, PDIA3, PDIA4, PDIA5, PDIA6, PDK1, PDK3, PDLIM1, PDLIM5, PDLIM7, PDXDC1, PEA15, PEAR1, PEBP1, PECAM1, PEF1, PEPD, PEX11B, PF4, PFAS, PFDN2, PFDN4, PFDN5, PFDN6, PFKL, PFKM, PFKP, PFN1, PGAM1, PGAM5, PGD, PGK1, PGLS, PGM1, PGM2, PGM2L1, PGP, PGRMC1, PGRMC2, PHB1, PHB2, PHKA2, PHKB, PHPT1, PI4KA, PICALM, PIK3CB, PIK3CG, PIK3R1, PIK3R6, PIN1, PIP4K2A, PIP4K2B, PIP4P2, PIP5K1C, PITHD1, PITPNA, PITPNB, PITPNM2, PKHD1L1, PKM, PKN1, PLA2G4A, PLAA, PLCB2, PLCB3, PLCB4, PLCG2, PLEC, PLEK, PLEKHF2, PLEKHO1, PLEKHO2, PLG, PLGRKT, PLIN3, PLOD3, PLPBP, PLS3, PLSCR1, PLXDC2, PLXNA4, PLXNB2, PLXNB3, PMM2, PMPCB, PMVK, PNKD, PNP, PON1, POTEJ, PPA1, PPA2, PPBP, PPCDC, PPCS, PPIA, PPIB, PPID, PPIF, PPIH, PPIL3, PPM1A, PPM1B, PPM1F, PPME1, PPP1CA, PPP1CB, PPP1CC, PPP1R12A, PPP1R12C, PPP1R14A, PPP1R21, PPP1R3D, PPP1R3E, PPP1R7, PPP1R9B, PPP2CA, PPP2R1A, PPP2R5A, PPP2R5E, PPP3CA, PPP3CB, PPP3R1, PPP5C, PPP6C, PPP6R1, PPP6R3, PRAF2, PRDX1, PRDX2, PRDX3, PRDX4, PRDX5, PRDX6, PREP, PRG2, PRG3, PRKAA1, PRKAB1, PRKACA, PRKACB, PRKAG1, PRKAR1A, PRKAR1B, PRKAR2A, PRKAR2B, PRKCA, PRKCB, PRKCD, PRKCQ, PRKCSH, PRKG1, PRNP, PROS1, PROSER2, PRPS2, PRPSAP2, PRRC1, PRRC2A, PRSS1, PRTFDC1, PRUNE1, PRXL2B, PSAP, PSMA1, PSMA2, PSMA3, PSMA4, PSMA5, PSMA6, PSMA7, PSMB1, PSMB10, PSMB2, PSMB3, PSMB4, PSMB6, PSMB7, PSMB8, PSMB9, PSMC1, PSMC2, PSMC3, PSMC4, PSMC5, PSMC6, PSMD1, PSMD10, PSMD11, PSMD12, PSMD13, PSMD14, PSMD2, PSMD3, PSMD4, PSMD5, PSMD6, PSMD7, PSMD8, PSMD9, PSME1, PSME2, PSMF1, PSTPIP2, PTBP1, PTGES3, PTGR3, PTGS1, PTK2, PTK2B, PTP4A2, PTPA, PTPN1, PTPN11, PTPN12, PTPN18, PTPN23, PTPN6, PTPN7, PTPRA, PTPRC, PTPRJ, PTRHD1, PTTG1IP, PUDP, PURA, PYGB, PYGL, PYM1, PZP, QDPR, QSOX1, RAB10, RAB11B, RAB11FIP3, RAB13, RAB14, RAB18, RAB1A, RAB1B, RAB21, RAB27A, RAB27B, RAB2A, RAB2B, RAB30, RAB31, RAB32, RAB33A, RAB35, RAB37, RAB38, RAB3C, RAB3GAP1, RAB3GAP2, RAB4A, RAB4B, RAB5A, RAB5B, RAB5C, RAB6A, RAB6B, RAB7A, RAB8A, RAB8B, RABEP1, RABEP2, RABGAP1, RABGEF1, RABGGTA, RABL6, RAC1, RAC2, RAD23B, RALB, RAN, RANBP1, RANGAP1, RAP1A, RAP1B, RAP1GAP2, RAP1GDS1, RAP2B, RAP2C, RAPGEF2, RARRES2, RARS1, RASA1, RASA3, RASGRP2, RBP4, RBPMS2, RCN2, RDH11, RDH14, RDX, REEP5, RELA, RELCH, RELN, RENBP, RETREG3, RFLNB, RGCC, RGS10, RGS18, RGS19, RGS6, RHEB, RHOA, RHOC, RHOF, RHOG, RHOT1, RHOT2, RIC8A, RILP, RILPL2, RIN3, RIPOR3, RIT1, RMDN3, RNASE3, RNASEL, RNASET2, RNF11, RNF123, RNF213, RNF31, RNH1, RO60, ROCK1, ROCK2, RP2, RPIA, RPL12, RPLP0, RPLP2, RPN1, RPN2, RPS12, RPS16, RPS17, RPS28, RPS3, RPS6KA3, RPSA, RRAGC, RRAS, RRBP1, RSU1, RTCA, RTCB, RTN1, RTN2, RTN3, RTN4, RTRAF, RUFY1, RUSF1, RUVBL1, RUVBL2, S100A4, S100A6, S100A8, S100A9, SAA4, SACM1L, SAMD14, SAMM50, SAR1A, SAR1B, SBDS, SCAMP1, SCAMP2, SCAMP3, SCAMP4, SCARF1, SCCPDH, SCFD1, SCP2, SCPEP1, SCRN1, SCYL1, SCYL2, SDHA, SDHB, SEC11A, SEC13, SEC22B, SEC23A, SEC23IP, SEC24A, SEC24C, SEC24D, SEC31A, SEC61A1, SEC61B, SEC62, SEC63, SELP, SEMA4D, SERPINA1, SERPINA3, SERPINA5, SERPINA6, SERPINB1, SERPINB6, SERPINB9, SERPINC1, SERPIND1, SERPINE1, SERPINE2, SERPINF1, SERPINF2, SERPING1, SERPINH1, SESTD1, SFXN1, SFXN3, SGTA, SH3BGRL, SH3BGRL2, SH3BGRL3, SH3BP1, SH3GL1, SH3GLB1, SH3GLB2, SH3PXD2A, SH3PXD2B, SHMT1, SHMT2, SIRT2, SIRT5, SKAP2, SKIC2, SKIC3, SKIC8, SKP1, SLA2, SLAIN2, SLC16A3, SLC25A1, SLC25A11, SLC25A12, SLC25A13, SLC25A15, SLC25A20, SLC25A24, SLC25A3, SLC25A5, SLC25A6, SLC27A4, SLC2A1, SLC2A3, SLC30A5, SLC3A2, SLC44A1, SLC44A2, SLC4A1, SLC4A2, SLC9A1, SLC9A9, SLFN14, SLK, SLMAP, SMAD1, SMAD2, SMAP2, SMIM1, SMS, SMTN, SNAP23, SNAP29, SNAPIN, SNCA, SND1, SNTB1, SNX1, SNX12, SNX17, SNX2, SNX29, SNX3, SNX5, SNX6, SNX9, SOD1, SOD2, SORD, SORT1, SOS1, SPAG9, SPARC, SPCS2, SPECC1, SPN, SPTA1, SPTAN1, SPTB, SPTBN1, SPTLC1, SQOR, SRC, SRGN, SRI, SRPRA, SRPRB, SSBP1, SSH1, SSR1, SSR3, SSR4, ST13, ST3GAL6, STAM, STAM2, STAMBP, STARD3NL, STAT1, STAT3, STAT5A, STAT5B, STEAP3, STIM1, STIP1, STK10, STK24, STK26, STK3, STK38, STK39, STK4, STMN1, STOM, STOML2, STON2, STRAP, STRIP2, STRN, STRN3, STRN4, STT3A, STT3B, STX11, STX12, STX16, STX4, STX5, STX7, STX8, STXBP1, STXBP2, STXBP3, STXBP5, SUCLA2, SUCLG1, SUCLG2, SUGT1, SULT1A1, SULT1A3, SULT1A4, SUMF2, SUMO2, SURF4, SUSD1, SVIP, SYK, SYNCRIP, SYNE1, SYNGR2, SYTL4, TAB1, TACC1, TACC3, TAGLN2, TALDO1, TANGO2, TAOK1, TAOK3, TAP1, TAP2, TAPBP, TARDBP, TARS1, TARS3, TAX1BP3, TBC1D10B, TBC1D13, TBC1D15, TBC1D20, TBC1D23, TBC1D24, TBC1D5, TBC1D9B, TBCA, TBCB, TBCD, TBCE, TBK1, TBXAS1, TC2N, TCP1, TDRP, TESC, TEX264, TF, TFAM, TFG, TFPI, TFRC, TGFB1, TGFB1I1, THBS1, TIAL1, TIMCC, TIMM44, TIMM50, TIMP1, TJP2, TKFC, TKT, TLN1, TLN2, TM9SF2, TM9SF4, TMCC2, TMCO1, TMED10, TMED2, TMED4, TMED5, TMED7, TMED8, TMED9, TMEM109, TMEM258, TMEM263, TMEM33, TMEM40, TMEM43, TMEM63A, TMEM87B, TMOD3, TMSB4X, TMT1A, TMX1, TMX3, TNFAIP8, TNIK, TNPO1, TNPO3, TNS1, TOLLIP, TOM1L2, TOMM22, TOMM34, TOMM40, TOMM70, TOR1A, TOR4A, TPD52, TPD52L2, TPI1, TPM1, TPM2, TPM3, TPM4, TPMT, TPP1, TPP2, TPST2, TPT1, TRAF2, TRAF6, TRAP1, TRAPPC10, TRAPPC11, TRAPPC3, TRAPPC4, TREML1, TRIM21, TRIM25, TRIM58, TRIOBP, TRIP10, TRPC6, TSC22D3, TSC22D4, TSG101, TSN, TSNAX, TSPAN14, TSPAN32, TSPAN33, TSPAN9, TST, TTC1, TTC27, TTC7B, TTLL12, TTR, TTYH3, TUBA1B, TUBA1C, TUBA4A, TUBA8, TUBB, TUBB1, TUBB4B, TUBG1, TUFM, TVP23B, TWF2, TXN, TXNDC12, TXNDC17, TXNDC5, TXNDC9, TXNL1, TXNL4A, TXNRD1, TYMP, UACA, UBA1, UBA3, UBA5, UBA6, UBA7, UBAP1, UBAP2L, UBASH3B, UBC, UBE2D3, UBE2H, UBE2J1, UBE2K, UBE2L3, UBE2M, UBE2N, UBE2O, UBE2V1, UBE3C, UBE4B, UBL4A, UBQLN1, UBR1, UBR4, UBXN1, UBXN6, UCHL3, UCHL5, UFC1, UFD1, UFL1, UGGT1, UGP2, UMPS, UNC13D, UNC45A, UPF1, UQCRB, UQCRC1, UQCRC2, UQCRFS1, UQCRH, UROD, USO1, USP14, USP15, USP24, USP47, USP5, USP9X, UTRN, VAMP3, VAMP7, VAMP8, VAPA, VAPB, VARS1, VASP, VAT1, VAV1, VAV3, VBP1, VCL, VCP, VCPIP1, VDAC1, VDAC2, VDAC3, VIL1, VIM, VIPAS39, VPS11, VPS13A, VPS13C, VPS16, VPS18, VPS25, VPS26B, VPS26C, VPS28, VPS29, VPS33A, VPS33B, VPS35, VPS36, VPS37B, VPS39, VPS41, VPS45, VPS4A, VPS4B, VPS52, VPS53, VSIR, VTA1, VTI1A, VTI1B, VTN, VWA5A, VWF, WARS1, WAS, WASF1, WASF2, WASF3, WASHC2C, WASHC5, WBP2, WDFY1, WDR1, WDR11, WDR13, WDR37, WDR44, WIPF1, WNK1, XK, XPNPEP1, XPO1, XPO7, XPOT, XRN1, XYLT2, YARS1, YES1, YKT6, YOD1, YWHAB, YWHAE, YWHAG, YWHAH, YWHAQ, YWHAZ, ZC3HAV1, ZC3HAV1L, ZFAND2B, ZMPSTE24, ZNF185, ZPR1, ZW10, ZYX, ZZEF1

Column: 10.1074_M116.060368_mcp.M116.060368-3.xlsx-Scott_vs_Healthy-Gene_name
Caption: Supplemental Data
Genes (416): A1BG, ACLY, ACO1, ACP6, ACTB, ACTBL2, ACTN1, ACTN4, ACTR1A, ACTR2, ACTR3, AHSG, AK1, AK2, AMPD2, ANK1, ANKS1A, ANXA4, APEH, APMAP, APOA1, APOE, APP, ARAP1, ARHGAP6, ARHGDIA, ARPC2, ASAP2, ASL, ATIC, ATP2A3, ATP5F1A, ATP5ME, ATP6V0A1, ATP6V1B2, AZU1, B4GALT1, BANK1, BCKDHB, BID, BOLA3, BSG, C3, C8A, CA2, CALD1, CALR, CAPN1, CAPNS1, CARHSP1, CARS1, CASP3, CAVIN2, CCS, CD14, CD36, CDK5RAP3, CDS2, CFH, CKAP5, CLINT1, CLIP2, CLTA, CLU, CMIP, CMTM6, CNN2, COPA, COPE, CORO1B, CORO1C, COX15, COX5A, COX5B, COX6C, COX7C, CP, CPB2, CPT2, CRKL, CS, CTSW, CXCL5, CYBC1, CYC1, CYFIP1, DAP3, DBN1, DBNL, DMTN, DNAJB6, DNM1L, DOCK10, DOK1, DOK3, DPYSL2, DUSP3, ECH1, ECHS1, ECM1, EEF2, EGF, EHBP1L1, EHD3, EIF3B, EIF4G3, EIF4H, EMD, ENG, ENO1, EPS15L1, ERAL1, ERLEC1, ERO1A, ETFA, ETFDH, EXOC4, EXOC6, F13A1, F2, F5, FBLN1, FGA, FGB, FGG, FHOD1, FKBP1A, FKBP1B, FKBP8, FLII, FLNA, FN1, FN3K, FXN, FYB1, G6PD, GAK, GALC, GANAB, GBE1, GDI1, GIT1, GMFG, GMPPA, GMPR, GNAI2, GNAZ, GNB1, GNB2, GOT1, GOT2, GP1BA, GP1BB, GP5, GP6, GP9, GPD2, GSK3B, GSN, GSTP1, GTPBP2, GYG1, HACD4, HADHB, HBA1, HCLS1, HGS, HK1, HOOK3, HP, HPR, HPRT1, HSP90AA1, HSP90AB1, HSPA8, IDH2, IDH3A, ILK, INF2, IST1, ITGA2B, ITGA6, ITGB1, ITGB3, ITIH1, ITIH3, ITPKB, IVD, JAK3, JCAD, JCHAIN, KCTD10, KIF13B, KLKB1, KRT1, KRT10, KRT8, KRT9, LAMP1, LASP1, LAT, LBP, LCP2, LDHB, LGALSL, LPP, LRBA, LRRFIP2, LTA4H, LTBP1, LYN, MAN2B1, MANF, MAOB, MAPRE1, MAVS, ME2, MGLL, MGST1, MIF, MLYCD, MMRN1, MOB4, MPO, MPP7, MSN, MSRA, MTSS1, MYADM, MYCT1, MYH9, NAP1L1, NAPRT, NARS1, NCLN, NDUFA9, NDUFAB1, NDUFB1, NDUFB2, NDUFS3, NDUFV2, NEXN, NHLRC2, NID1, NID2, NLRX1, NSFL1C, NUDC, NUDT19, OPHN1, ORMDL3, OSTM1, OTUB1, P4HB, PARD3, PCBP1, PCSK6, PDE3A, PDGFB, PDHA1, PDIA3, PDIA6, PDLIM1, PDLIM5, PEAR1, PF4, PF4V1, PFKP, PFN1, PGD, PGM1, PIK3CG, PIP4K2A, PKM, PLCB2, PLCB3, PLCG2, PLEC, PLEK, PLG, PMPCB, POTEF, PPA2, PPIA, PPM1F, PPP1CB, PPP1R12A, PPP1R3E, PRDX4, PRKCSH, PROC, PROS1, PROSER2, PRPS2, PSMA3, PSMB2, PSMD9, PTGS1, PTPN1, PTPN12, PTPN18, PTPN6, PTPN7, PURA, QSOX1, RAB14, RAB32, RAB37, RAB5C, RAP1GDS1, RARS1, RASA3, RASGRP2, RELCH, RFT1, RGCC, RHOF, RHOG, RIC8A, ROCK2, RPN1, RPN2, RSU1, RTN1, RTN4, RUFY1, SACM1L, SAMD14, SDC4, SDHB, SEC11A, SEC61B, SELENOF, SEPTIN11, SERPINA1, SERPINA3, SERPINE1, SERPINH1, SHMT2, SLC18A2, SLC2A3, SLC9A9, SLC9D1, SMIM1, SMTN, SND1, SORD, SORT1, SPARC, SPN, SPP2, SPTAN1, SPTBN1, SRC, SSBP1, STOM, STX7, STXBP2, STXBP3, SURF4, SYK, SYTL4, TAGLN2, TAP2, TBXA2R, TCP1, TF, TGFB1, TGFB1I1, THBS1, TIMP1, TJP2, TLN1, TMBIM1, TMED1, TMED2, TMEM40, TMIGD2, TMOD3, TMX4, TNS1, TOM1L2, TOR4A, TPD52L2, TPI1, TRADD, TRIM58, TSPAN32, TST, TUBA4A, TUBAL3, TUBB, TUBB1, TUFM, TXLNA, TXNL1, UBE2J1, UNC13D, UQCRH, USP5, UTRN, VASP, VCL, VCP, VIM, VKORC1L1, VTN, VWF, WAS, WDR1, YWHAE, YWHAG, YWHAQ, YWHAZ, ZNF185, ZYX

Column: 10.1074_M116.060368_mcp.M116.060368-2.xlsx-Phosphorylation-Unnamed_2
Caption: Supplemental Data
Genes (703): AAK1, ABCB6, ABCF1, ABI1, ABI2, ABLIM1, ABLIM3, ACAP2, ACLY, ADAM17, ADAM9, ADCY6, ADD1, ADD3, AFAP1, AGAP2, AGFG1, AHSG, AIFM1, AKAP13, AKR7A2, AKT1, AKT1S1, AKT2, ALAD, ALB, ALDOA, AMPD2, ANAPC1, ANK1, ANKIB1, ANKRD13D, ANKRD28, ANKS1A, APBA2, APOBR, APOL1, APRT, AQP1, ARAF, ARAP1, ARF4, ARFGAP2, ARHGAP1, ARHGAP15, ARHGAP17, ARHGAP18, ARHGAP21, ARHGAP25, ARHGAP4, ARHGAP45, ARHGAP6, ARHGEF12, ARHGEF18, ARHGEF2, ARHGEF7, ARPP19, ARRB1, ASAP1, ASAP2, ASMTL, ATG9A, ATL1, ATP2A2, ATP6V0A2, ATP8A1, ATXN2L, AVPR1A, BABAM1, BAG6, BANK1, BCL10, BCL2L13, BCR, BET1, BET1L, BICD2, BIN2, BLOC1S4, BLTP1, BNIP2, BNIP3L, BRAF, BTK, C11orf68, C19orf33, C1orf116, C1orf198, C1orf226, C2CD2L, C2CD5, CABLES1, CALD1, CANX, CAP1, CAPZB, CARHSP1, CARMIL1, CASP7, CASS4, CAT, CAVIN2, CBL, CBX3, CC2D1B, CCDC43, CCDC6, CCDC92, CCM2, CCNY, CCNYL1, CCZ1B, CD226, CD2AP, CD84, CDK14, CDK17, CDS2, CEP131, CEP170, CHMP2B, CLASP1, CLASP2, CLCC1, CLDN3, CLDN5, CLEC2L, CLINT1, CLIP2, CLN6, CLTA, CLTC, CMIP, CMTM6, CNST, CRACD, CRK, CRKL, CSNK2A2, CSRP1, CTNNA1, CTNND1, CTPS1, CTTN, CXCR4, CYP11A1, CYTH2, DAAM1, DAB2, DAPP1, DBN1, DBNL, DCTN4, DDX3X, DENND2C, DENND3, DENND4A, DENND4C, DHX29, DLGAP4, DMTN, DMWD, DNAJB6, DNAJC5, DNM1, DNM1L, DNM3, DOCK10, DOCK11, DOCK2, DOCK5, DOCK8, DOK1, DOK3, DTD1, DUSP28, DYNC1LI1, EEF1B2, EFNB1, EFR3A, EGF, EHBP1, EHBP1L1, EIF2A, EIF3A, EIF4B, EIF4ENIF1, EIF4G1, EIF4G2, EIF4G3, EIF5B, ELMO1, EMD, EML3, ENSA, EPS15, EPS15L1, ERBIN, ESAM, ESYT1, ESYT2, EVA1B, EXOC3L4, EXOC4, F11R, F2R, F2RL3, F5, FAM114A2, FAM117A, FASN, FBXL20, FCER1G, FERMT3, FES, FGA, FGD3, FHOD1, FKBP15, FLNA, FN1, FRMD4B, FRMD8, FRY, FRYL, FYB1, FYN, G3BP1, G3BP2, GAPDH, GAS2L1, GBF1, GCSAML, GFPT1, GIPC3, GIT1, GLCCI1, GOLGA2, GP1BA, GP1BB, GPI, GPSM3, GRAP2, GRB10, GRIPAP1, GSN, GTPBP1, GYS1, HACD3, HECTD1, HECTD4, HMG20B, HNRNPK, HPS4, HSP90AA1, HSPB1, HTT, HUWE1, HYCC2, ICAM2, IKBKG, IL17RA, ILK, INF2, INPPL1, IQGAP2, IRAG1, IRAG2, IRAK3, IRF3, IRS2, ITGA2B, ITGB1, ITGB3, ITPKB, ITPR1, ITPRID2, ITSN2, JAK3, JCAD, KALRN, KANK2, KIF13B, KIF2A, KNG1, KPNA3, KRIT1, KSR1, LAMTOR1, LARP1, LASP1, LAT, LAT2, LBR, LCP2, LDLRAP1, LGALSL, LIMA1, LIMD1, LIMK1, LIMS1, LMNA, LNPEP, LPAR5, LRBA, LRCH1, LRCH4, LRMDA, LRRC47, LRRFIP1, LRRFIP2, LSM12, LY6G6F, LYN, LYST, M6PR, MACF1, MADD, MAP1A, MAP1S, MAP2K2, MAP2K4, MAP3K5, MAP3K7, MAP4, MAP4K2, MAP4K4, MAPK1, MAPK14, MAPK8IP3, MAPRE2, MARCHF2, MARK2, MARK3, MAVS, MBP, MFF, MGLL, MGMT, MICAL3, MICALL2, MIEF1, MIGA2, MINDY1, MINK1, MKNK1, MMP8, MPL, MPP1, MPRIP, MSN, MTM1, MTMR12, MTPN, MTSS1, MYCT1, MYH9, MYLK, MYO18A, MYO1C, MYO5A, MYO9B, N4BP1, NAP1L1, NAP1L4, NBEAL2, NCK1, NCK2, NCKIPSD, NEK9, NEMF, NEXN, NFATC1, NHEJ1, NHERF1, NKIRAS2, NRBP1, NRDC, NUMB, OGA, OPHN1, OSBPL6, OTUB1, OTUD5, OXR1, OXSR1, P2RX1, PA2G4, PACS1, PACS2, PAK2, PAK4, PARD3, PAXX, PBDC1, PCF11, PCNP, PDAP1, PDCD4, PDE3A, PDHA1, PDIA5, PDIA6, PDLIM1, PDLIM5, PDLIM7, PEA15, PEAR1, PECAM1, PEX16, PGM1, PGM2, PGM2L1, PGRMC1, PHACTR2, PHKA2, PHLDB1, PI4KA, PI4KB, PIEZO1, PIK3R6, PIP4P1, PITPNM2, PKM, PKN1, PKP2, PLA2G4A, PLCB3, PLEC, PLEK, PLEKHA5, PLEKHG3, PLEKHO1, PLEKHO2, PLXND1, POLL, PPBP, PPFIA1, PPIP5K2, PPP1CA, PPP1R12A, PPP1R12C, PPP1R14A, PPP1R3D, PPP1R3E, PPP1R9B, PPP3CB, PPP3CC, PPP6R3, PRDX6, PRKAA1, PRKAB1, PRKACA, PRKACB, PRKAR1A, PRKAR2A, PRKAR2B, PRKCA, PRKCB, PRKCD, PRKCQ, PRKD2, PRKG1, PROSER2, PRPSAP2, PRRC2A, PRXL2B, PSMA3, PSMA5, PSMD11, PSMD2, PTDSS2, PTGES3, PTK2, PTPN12, PTPN6, PTPN7, PTPRA, PTPRJ, PUM2, PURA, PURB, RAB10, RAB12, RAB2B, RAB30, RAB4B, RAB5A, RAB7A, RAB8A, RABGAP1, RABGEF1, RAD23A, RALBP1, RALGAPA1, RAP1GAP2, RAPGEF2, RASA1, RASA3, RASGRP2, RASGRP3, RBSN, RELCH, RETREG2, RFFL, RFTN1, RGCC, RGS14, RGS18, RHBDF2, RIC1, RILPL2, RIPK2, RIPOR3, RMDN3, ROCK1, ROCK2, RPS6KA1, RPS6KB1, RPTOR, RSU1, RTN1, RUFY1, SAMD14, SAV1, SCAMP2, SCAMP3, SCARF1, SCFD1, SCRIB, SEC16A, SEC22B, SEC31A, SEC62, SELP, SEMA4D, SH3BP1, SH3KBP1, SH3PXD2A, SHANK3, SHROOM4, SKAP2, SLA, SLAIN2, SLC12A6, SLC16A3, SLC2A3, SLC35D3, SLC35H1, SLC9A1, SLK, SMC3, SMIM1, SMTN, SNAP23, SNAP29, SNN, SNTB1, SNX17, SNX2, SNX24, SORT1, SOS1, SP110, SPAG9, SPAST, SPATA2L, SPECC1, SPIRE1, SPN, SPRY2, SPTAN1, SPTBN1, SQSTM1, SRC, SRI, SSH1, SSH3, SSR3, STARD3NL, STIM1, STK10, STK11, STK3, STK38, STK39, STK4, STMN1, STON2, STRIP1, STRIP2, STRN, STRN3, STT3B, STX11, STX4, STX7, STXBP2, STXBP5, SVIL, SYK, SYNJ1, SYNRG, SYTL4, SZRD1, TACC1, TAGLN2, TALDO1, TANK, TAOK1, TAOK3, TBC1D10B, TBC1D22A, TBXA2R, TC2N, TCP1, TDRP, TELO2, TEX2, TGFB1I1, TJAP1, TJP2, TLN1, TLN2, TMBIM1, TMC8, TMCC2, TMEM11, TMEM163, TMEM40, TMEM9, TMEM94, TMX1, TNFRSF14, TNIK, TNS1, TOM1, TOM1L1, TOM1L2, TOR4A, TPD52, TPD52L2, TPI1, TPM1, TPM3, TRAFD1, TRIM25, TRIP10, TRPC6, TSC1, TSC22D4, TSG101, TTYH3, TUBA8, TUBB, TUBB1, TXLNA, UBAC1, UBAP2L, UBASH3B, UBE2F, UBE2J1, UBE2O, UBL7, UBR4, UBXN6, UFD1, ULK1, UNC13D, USP14, USP15, USP24, USP47, USP9X, VAMP4, VAPA, VASP, VAV1, VCL, VCPIP1, VDAC1, VDAC2, VIPAS39, VPS13C, VPS4B, VSIR, VTI1B, WAS, WDR13, WDR20, WDR44, WDR77, WIPF1, WNK1, WWP2, XPO1, YWHAE, YWHAZ, ZC3HAV1, ZNF185, ZNRF2, ZYX, ZZEF1
